Paper: PMC8722462
Source: Rummagene, which extracts columns of genes from supplementary tables. Genes are given as human symbols even where the study used another organism, and not in the table's order.

Column: v1.xml-Table_1-Target
Genes (5): CXCR4, CCR4, CCR7, SELE, BTK
